Source: Rummagene, which extracts columns of genes from supplementary tables. Genes are given as human symbols even where the study used another organism, and not in the table's order.

Genes (20): BCR, TP53, CARD11, APC, PIK3CA, BRAF, NRAS, SRGAP3, CSF1, NF1, ALB, SET, SEPTIN1, LRP1B, PABPC1, RGPD3, HRAS, MUC4, SDHA, TENT5C
Column: 41525_2021_Article_229.nxml--Importance
Caption: 100 features and a third of the top ranked 10 features (Fig. 9a). Table **2**  The top 10 ranked features for estimating patients’ survival probabilityTP53MUC4GLI1ARHGAP26BRAFNKX2-1ASXL2EGFRCHD2FANCE

Genes (10): CHD2, ARHGAP26, EGFR, MUC4, TP53, NKX2-1, GLI1, ASXL2, FANCE, BRAF
Column: 41525_2021_Article_229.nxml--Gene
Caption: 100 features and a third of the top ranked 10 features (Fig. 9a). Table **2**  The top 10 ranked features for estimating patients’ survival probabilityTP53MUC4GLI1ARHGAP26BRAFNKX2-1ASXL2EGFRCHD2FANCE

Paper: PMC8361094 (part 21 of 21)
